Gene lists read by software from the paper's tables and supplementary files (Rummagene). Names were converted to human gene symbols, whatever the organism studied; row order is not kept.

Genes (8): IFNB1, IFNL1, IFNL3, IRF7, ISG15, OAS1, OASL, RIGI
Column: 41467_2024_53515_MOESM4_ESM.xlsx-Fig_S2-Unnamed_1

Paper: PMC11522499
